Paper: PMC8744660
Source: Rummagene, which extracts columns of genes from supplementary tables. Genes are given as human symbols even where the study used another organism, and not in the table's order.

Column: cancers-14-00206.nxml--Inflammatory_Marker
Caption: CD molecules in the TCGA breast cancer dataset (N = 1247, results summarized in **Table 1**)  Correlation of ERα expression with inflammatory cytokines. (* p < 0.05, statistically significant)TNF-αIL-6IL-1βIL-1αIL-17TGF-βCXCL-1LeptinCD MoleculesCD4CD5CD83CD163CD40CD34
Genes (8): CD40 CD163 IL6 CD5 CD4 CD83 IL17A CD34
